Paper: PMC13800583
Gene lists read by software from the paper's tables and supplementary files (Rummagene). Names were converted to human gene symbols, whatever the organism studied; row order is not kept.

Column: v1.xml-Table_3-Gene_Name
Genes (20): CDK4, DLL1, SMAD2, YAP1, SERPINE1, APC, LEF1, NOTCH3, ZNF280B, CCN2, PCNA, SMAD3, HEY1, TGFB1, AXIN2, CCND1, SMAD7, NOTCH1, SOX9, HES1
